Paper: PMC8804319
Gene lists read by software from the paper's tables and supplementary files (Rummagene). Names were converted to human gene symbols, whatever the organism studied; row order is not kept.

Column: fbioe-09-807679.nxml--Gene
Caption: (Roche Diagnostics, GmbH, Manheim, Germany). Primer details for all genes analyzed are reported in **Table 1**  Primer details for osteo-, adipo-, and chondrogenic geneGAPDHACANSOX 9COL2A1COL1A1BGLAPRUNX2PPARgADIPOQ
Genes (6): COL1A1, ACAN, GAPDH, BGLAP, ADIPOQ, COL2A1
